Paper: PMC11338244
Source: Rummagene, which extracts columns of genes from supplementary tables. Genes are given as human symbols even where the study used another organism, and not in the table's order.

Column: mmr-30-04-13304.nxml-Table_I-Genea
Genes (12): ELOVL2, ESR1, GREB1, ID4, MMP1, NAT1, PAX2, PTPRO, S100A6, TCEAL1, UCHL1, WT1

Column: mmr-30-04-13304.nxml-Table_I-Enzymeb
Genes (5): DNMT1, DNMT3B, EZH2, KMT2A, TET2

Column: mmr-30-04-13304.nxml-Table_II-Genea
Genes (11): AK4, AKT1, ATF3, DOK7, ERRFI1, GDF15, PITX2, PTEN, SALL2, TACSTD2, ZDHHC22

Column: mmr-30-04-13304.nxml-Table_II-Enzymeb
Genes (6): DNMT1, DNMT3B, EZH2, METTL3, SETDB1, YTHDF2
